Source: Rummagene, which extracts columns of genes from supplementary tables. Genes are given as human symbols even where the study used another organism, and not in the table's order.

Genes (31): IGLON5 SULT4A1 RPA1 MTHFD2 SEC22C LOC102724023 MSRB3 RAP2A KLHL29 YBX1 MYCN APP DDX17 HOXC5 FBXO34 BAZ2A AGO3 PTCH2 RBPJ SHC2 PITPNM2 EIF4E TAF4 ZSWIM6 TRAK2 BCL2L2-PABPN1 PABPN1 ADCY3 SACM1L ANO1 R3HDM1
Column: 41598_2019_50695_MOESM2_ESM.xlsx-miRBD-Unnamed_4
Caption: Dataset 2

Genes (61): PLEKHA8 CTC1 P2RY1 THSD4 MZT1 ZNF791 APIP RBMS2 PTCH2 GXYLT1 HAVCR1 NDUFV3 ARL5B SERINC5 LITAF BCL2L2-PABPN1 SEPHS1 LIMD1 KPNB1 PABPN1 EFNA1 APP CLCN3 XRCC3 CENPO CTXN1 UCK2 SDR42E1 LRRC45 RBM28 NPM1 SLC30A7 KIF2C PTPRF AK4 GABARAP PTPN14 TAF13 CDC42SE1 LAMC1 RBFOX2 RETSAT RIPK4 MAPKAPK5 CDON GATAD1 CERS2 ZNF91 ANKRD23 CYP1B1 ZNF148 CADM1 ZMYND11 CACNA2D2 SCNM1 INO80D ZBTB7A CEP19 RPL14 PTPN18 PEBP1
Column: 41598_2019_50695_MOESM2_ESM.xlsx-miRTarBase-Target_Gene
Caption: Dataset 2

Paper: PMC6776520
